Paper: PMC12484598
Gene lists read by software from the paper's tables and supplementary files (Rummagene). Names were converted to human gene symbols, whatever the organism studied; row order is not kept.

Column: 41598_2025_93187_MOESM13_ESM.xlsx-Sheet1-Unnamed_1
Genes (1015): ABCB10, ABI1, ABL1, ACE, ACIN1, ACOD1, ACP6, ACTB, ACTL6A, ACTL6B, ACTN1, ACVR1B, ACVR2A, ADA, ADAM17, ADAM8, ADAR, ADD2, ADGRF5, ADGRG3, ADIPOQ, AGER, AGPAT5, AHSP, AICDA, AIRE, ALAS1, ALAS2, AMBRA1, ANGPT1, ANKLE1, ANKRD54, ANLN, ANXA1, ANXA2, AP3B1, AP3D1, APCS, APLF, APP, ARID1A, ARID1B, ARID2, ARID4A, ARIH2, ARL11, ARMC5, ARMC6, ARNT, ARTN, ASH2L, ASXL1, ATAD5, ATF2, ATF4, ATG5, ATM, ATP5IF1, ATP6AP1, ATP7A, ATXN1L, AXL, AZI2, B2M, BABAM1, BAD, BAK1, BAP1, BARX1, BATF, BATF2, BATF3, BAX, BCL11B, BCL2, BCL2L11, BCL3, BCL6, BCR, BGLAP, BLK, BLNK, BMI1, BMP4, BPGM, BRAF, BRCA2, BRD1, BRD7, BRPF1, BRPF3, BTK, BTN2A2, C1QC, CACNA1C, CACNB4, CAMK4, CARD11, CARTPT, CASP3, CASP8, CASP9, CBFA2T3, CBFB, CBLB, CCDC134, CCL19, CCL3, CCN4, CCNB2, CCR1, CCR2, CCR4, CCR6, CCR7, CCR9, CD101, CD109, CD164, CD19, CD1D, CD2, CD248, CD27, CD274, CD28, CD34, CD3D, CD3E, CD3G, CD4, CD40, CD40LG, CD46, CD74, CD79A, CD79B, CD80, CD81, CD83, CD86, CD8A, CDC42, CDC73, CDH17, CDIN1, CDK13, CDK5RAP3, CDK6, CDKN2B, CEACAM1, CEBPA, CEBPB, CEBPD, CEBPE, CEBPG, CHD2, CHD7, CIAO3, CIAPIN1, CIB1, CITED2, CLC, CLCF1, CLDN18, CLEC1B, CLEC4D, CLEC4E, CLEC4G, CLEC5A, CLPTM1, CMTM7, CNN2, CNOT4, CR1, CR2, CRACR2A, CREB1, CRIP2, CRKL, CRTAM, CSF1, CSF1R, CSF2, CSF3, CSF3R, CTC1, CTLA4, CTNNB1, CTNNBIP1, CTNNBL1, CTR9, CTSK, CTSL, CUL4A, CXCR5, CYP26B1, CYREN, DACT2, DCAF1, DCLRE1C, DCSTAMP, DHRS2, DHRS7B, DHTKD1, DHX36, DLL1, DLL4, DMTN, DNAI4, DNAJA3, DNAJB9, DNASE2, DOCK10, DOCK11, DOCK2, DPF2, DROSHA, DUSP10, DYRK3, EBP, EEF2, EFNA2, EGR1, EGR3, EIF2AK1, EIF2AK2, EIF6, EML1, ENTPD7, EOMES, EP300, EPAS1, EPB42, EPHA2, EPHB3, EPO, EPOR, ERBB2, ERCC1, ERCC2, ESCO2, ESRRA, ETS1, ETV2, ETV6, EVI2B, EXO1, EXOSC3, EXOSC6, EXT1, EZH2, F2RL1, FADD, FAM20C, FANCA, FANCD2, FARP2, FASN, FAXDC2, FBN1, FBXO7, FBXW7, FCER1G, FCGR2B, FCRL3, FES, FGF10, FGFR2, FGL2, FLCN, FLI1, FLNA, FLT1, FLT3, FLT3LG, FLT4, FLVCR1, FNIP1, FOS, FOXC1, FOXE1, FOXJ1, FOXL1, FOXN1, FOXO3, FOXP1, FOXP3, FSHB, FST, FSTL3, FUT7, FZD5, FZD7, FZD8, FZD9, G6PD, GAB2, GAB3, GABPA, GAS6, GATA1, GATA2, GATA3, GBA1, GFI1, GFI1B, GLI2, GLI3, GLO1, GLRX5, GON4L, GP1BA, GP1BB, GP5, GP9, GPC3, GPHRA, GPHRB, GPR137, GPR137B, GPR171, GPR18, GPR183, GPR55, GPR68, GPS2, H4C1, H4C11, H4C12, H4C13, H4C14, H4C15, H4C2, H4C3, H4C4, H4C5, H4C6, H4C8, H4C9, HAND2, HAVCR2, HAX1, HCLS1, HDAC4, HDAC5, HDAC9, HEATR9, HECTD1, HERC6, HES1, HES5, HHEX, HIF1A, HIPK1, HIPK2, HLA-B, HLA-DOA, HLA-DRA, HLA-DRB1, HLA-E, HLA-G, HLX, HMCES, HMGB1, HMGB2, HMGB3, HOXA3, HOXA5, HOXA7, HOXA9, HOXB3, HOXB4, HOXB7, HOXB8, HSCB, HSF1, HSPA1A, HSPA1B, HSPA9, HSPD1, HYAL2, IAPP, ICOS, ID2, IDO1, IFI16, IFNA1, IFNA10, IFNA13, IFNA14, IFNA16, IFNA17, IFNA2, IFNA21, IFNA4, IFNA5, IFNA6, IFNA7, IFNA8, IFNB1, IFNE, IFNG, IFNK, IFNL1, IFNW1, IHH, IKZF1, IKZF3, IL10, IL11, IL12B, IL12RB1, IL15, IL15RA, IL17A, IL17D, IL18, IL18R1, IL1A, IL1B, IL2, IL20, IL21, IL23A, IL23R, IL25, IL27, IL27RA, IL2RA, IL2RG, IL3, IL31RA, IL34, IL36B, IL36R, IL4, IL40, IL4I1, IL4R, IL5, IL6, IL6R, IL7, IL7R, IL9, ING5, INHA, INHBA, INPP5D, IRAK3, IREB2, IRF1, IRF2BP2, IRF4, IRF7, IRF8, ISG15, ITCH, ITFG2, ITGA4, ITGB1, ITGB6, ITGB8, ITK, ITM2A, ITPKB, JAG1, JAG2, JAGN1, JAK2, JAK3, JAM3, JARID2, JMJD6, JUN, JUNB, KAT2A, KAT5, KAT6A, KAT6B, KAT7, KAT8, KCNQ1, KDELR1, KDR, KIRREL3, KIT, KITLG, KLF1, KLF10, KLF13, KLF2, KLF3, KLF4, KLF6, KLHL25, KLRC1, KMT2A, KMT2E, KMT5B, KMT5C, KRT75, L3MBTL1, L3MBTL3, LAG3, LBR, LCK, LDB1, LEF1, LEO1, LEP, LEPR, LFNG, LGALS1, LGALS3, LGALS9, LIF, LIG1, LIG3, LIG4, LILRB1, LILRB2, LILRB3, LILRB4, LMBR1L, LMO4, LOX, LOXL3, LRP5, LRRC17, LRRC8A, LRRK1, LTA, LTB, LTBR, LTF, LY6D, LY9, LYAR, LYL1, LYN, MAD1L1, MAD2L2, MAEA, MAF, MAFB, MALT1, MAP2K1, MAP2K2, MAPK1, MAPK11, MAPK14, MAPK3, MARCHF7, MB, MCM3AP, MDK, MEAF6, MECOM, MED1, MEF2C, MEIS1, MEIS2, MELK, MEOX1, MERTK, METTL14, METTL3, MFAP5, MFHAS1, MFNG, MIMS2, MITF, MIXL1, MKNK2, MLF1, MLH1, MLLT3, MMP14, MMP21, MMP9, MPIG6B, MPL, MR1, MS4A1, MSH2, MSH3, MSH6, MT1G, MTOR, MTURN, MYB, MYC, MYH9, MYO1E, MYSM1, N4BP2L2, NBEAL2, NBN, NCAPG2, NCAPH2, NCKAP1L, NCOA6, NDFIP1, NEDD9, NF1, NFAM1, NFATC1, NFE2L2, NFIL3, NFKB2, NFKBIA, NFKBID, NFKBIZ, NHEJ1, NKAP, NKX2-3, NKX2-5, NKX3-2, NLRP3, NOTCH1, NOTCH2, NOTCH4, NRARP, NRROS, NSD2, NTRK1, NUDT21, OCSTAMP, OGT, ONECUT1, OSCAR, OSM, OSTM1, P4HTM, PABPC4, PAF1, PAFAH1B1, PARP1, PARP3, PATZ1, PAX5, PAXIP1, PBRM1, PBX1, PBXIP1, PCID2, PCK1, PDCD1, PDCD2, PDE1B, PDGFB, PDGFRA, PDPN, PF4, PGLYRP1, PGLYRP2, PGLYRP3, PGM3, PHF10, PHF14, PHLPP1, PIAS3, PICALM, PIK3CD, PIK3R1, PIK3R2, PIK3R3, PIK3R6, PIM1, PINK1, PIP4K2A, PIR, PITHD1, PITX2, PKN1, PKNOX1, PLA2G10, PLA2G2D, PLA2G3, PLCG2, PLCL2, PLD4, PLEK, PML, PMS2, PNP, POFUT3, POLB, POLL, POLQ, POPDC1, POU2AF1, POU4F1, POU4F2, PPARG, PPARGC1B, PPP2R3C, PPP3CA, PPP3CB, PRDM1, PRDX2, PRDX3, PRELID1, PREX1, PRKCA, PRKCZ, PRKDC, PRKX, PRMT1, PRMT6, PRR7, PRRC2C, PRTN3, PRXL2A, PSEN1, PSG9, PSMB11, PTBP3, PTGER4, PTK2B, PTN, PTPN11, PTPN2, PTPN22, PTPN6, PTPRC, PTPRJ, PTPRZ1, PURB, PUS7, PYGO1, RAB7B, RABL3, RAF1, RAG1, RAG2, RARA, RARG, RASGRP1, RASGRP4, RASSF2, RB1, RBM15, RBM47, RBPJ, RC3H1, RC3H2, RCOR1, RELB, REST, RET, RHAG, RHEX, RHOA, RHOH, RIF1, RIPK1, RIPK2, RIPK3, RLIG1, RNF168, RNF41, RNF8, RO60, ROGDI, ROR2, RORA, RORC, RPL22, RPS14, RPS19, RPS6, RRAS, RRS1, RSAD2, RTKN2, RUNX1, RUNX2, RUNX3, SAMHD1, SANBR, SART1, SART3, SASH3, SBDS, SBNO2, SCIN, SELPLG, SEMA4A, SERPINB12, SETD1A, SFRP1, SFRP2, SFXN1, SGPL1, SH2B3, SH3PXD2A, SH3RF1, SHB, SHH, SHLD1, SHLD2, SHLD3, SIGLEC15, SIN3A, SIPA1L3, SIRT1, SIX1, SIX4, SKIC8, SLAMF1, SLAMF6, SLAMF8, SLC11A2, SLC15A4, SLC25A38, SLC25A40, SLC25A5, SLC39A7, SLC40A1, SLC46A2, SLC4A1, SLC7A6OS, SLC8A3, SLC9B2, SMAD3, SMAD5, SMAD7, SMAP1, SMARCA2, SMARCA4, SMARCB1, SMARCC1, SMARCC2, SMARCD1, SMARCD2, SMARCD3, SMARCE1, SMPD3, SNAI2, SNRK, SNX10, SOCS1, SOCS5, SOD1, SOD2, SOS1, SOS2, SOX12, SOX13, SOX4, SP3, SP7, SPI1, SPINK5, SPN, SPNS2, SPTA1, SRC, SRF, SRP54, SSBP3, ST3GAL1, STAT1, STAT3, STAT5B, STAT6, STK11, STK3, STK4, SUPT6H, SWAP70, SYK, SYVN1, TAFAZZIN, TAL1, TBX1, TBX21, TCF15, TCF21, TCF3, TCF7, TCIM, TCIRG1, TCTA, TEK, TENT2, TESC, TESPA1, TET2, TF, TFE3, TFRC, TGFB1, TGFB2, TGFBR1, TGFBR2, TGFBR3, THEMIS, THOC1, THOC5, THPO, THRA, TIPARP, TIRAP, TLR2, TLR3, TLR4, TLR9, TMEM131L, TMEM14C, TMEM176A, TMEM176B, TMEM178A, TMEM190, TMEM64, TMEM91, TMEM98, TMOD3, TNF, TNFAIP3, TNFAIP6, TNFRSF11A, TNFRSF11B, TNFRSF13B, TNFRSF9, TNFSF11, TNFSF13, TNFSF13B, TNFSF18, TNFSF4, TNFSF8, TNFSF9, TOB2, TOP2A, TOP2B, TOX, TP53, TP53BP1, TPD52, TPO, TRAF3IP2, TRAF6, TREM2, TREX1, TRIB1, TRIM10, TRIM58, TRPM2, TSC1, TSPAN2, TSPO2, TTC7A, TUSC2, TWSG1, TYR, TYRO3, TYROBP, UBA5, UBASH3B, UBD, UFL1, UNG, VAV1, VCAM1, VEGFA, VNN1, VPS33A, VPS33B, VSIR, WASF2, WBP1L, WDR1, WDR38, WDR7, WNT1, WNT10B, WNT2B, WNT3A, WNT4, WNT5A, XBP1, XKR8, XRCC4, XRCC5, XRCC6, YJEFN3, YTHDF2, YY1, ZAP70, ZBTB1, ZBTB16, ZBTB24, ZBTB46, ZBTB7A, ZBTB7B, ZC3H12A, ZC3H8, ZEB1, ZFAT, ZFP36, ZFP36L1, ZFP36L2, ZFPM1, ZMIZ1, ZMPSTE24, ZNF16, ZNF160, ZNF385A, ZNF675, ZNF683, ZNF784, ZNHIT1

Column: 41598_2025_93187_MOESM15_ESM.xlsx-Sheet1-Unnamed_1
Genes (313): ABI1, ABL1, ACIN1, ACTB, ACTL6A, ACTN1, ACVR1B, ADA, ADAM8, ALAS1, ANLN, ANXA1, ANXA2, APCS, APP, ARMC5, ARNT, ASXL1, ATF4, ATP6AP1, AXL, B2M, BABAM1, BAD, BAK1, BATF, BATF2, BAX, BCL3, BCR, BPGM, BRPF3, C1QC, CBFB, CCL19, CCL3, CCNB2, CCR1, CD164, CD2, CD248, CD27, CD3D, CD3E, CD4, CD74, CD79A, CD79B, CD83, CD86, CD8A, CDC42, CDH17, CEBPG, CIAPIN1, CIB1, CLCF1, CMTM7, CNN2, CRIP2, CSF1, CSF1R, CTNNB1, CTNNBL1, CTR9, CTSK, CTSL, DHRS2, DHTKD1, DMTN, DNAJB9, EIF6, EPHA2, EPO, ERCC1, ETS1, ETV6, EVI2B, EXT1, EZH2, F2RL1, FAM20C, FASN, FAXDC2, FBN1, FBXO7, FCER1G, FGFR2, FGL2, FLNA, FOXJ1, FSTL3, FZD7, G6PD, GAS6, GLO1, GLRX5, GPR137, GPR137B, GPR183, HAVCR2, HCLS1, HECTD1, HES1, HHEX, HIF1A, HIPK2, HLA-B, HLA-DOA, HLA-DRA, HLA-DRB1, HLA-E, HMGB2, HOXB7, HSCB, HSF1, HYAL2, IFI16, IL15RA, IL18, IL27, IL27RA, IL2RG, IL34, IL4I1, IL4R, IL6R, IL7R, IRF1, IRF2BP2, IRF7, ITCH, ITGB1, ITM2A, JAG1, JAG2, JAK3, JMJD6, JUNB, KAT2A, KCNQ1, KDELR1, KLF13, KLF2, KLF4, LAG3, LBR, LCK, LDB1, LEPR, LFNG, LGALS1, LGALS3, LGALS9, LIF, LILRB4, LMO4, LOX, LRP5, LTB, LTBR, LYAR, LYN, MAD2L2, MAF, MAP2K2, MAPK11, MAPK3, MDK, MEIS2, MELK, MERTK, MFNG, MIMS2, MMP14, MMP9, MYH9, MYO1E, NBEAL2, NCAPH2, NCKAP1L, NFE2L2, NFKB2, NOTCH1, NOTCH2, NRARP, OGT, OSTM1, PABPC4, PAF1, PCK1, PDCD1, PDGFB, PDGFRA, PHLPP1, PICALM, PIK3CD, PIK3R1, PINK1, PIP4K2A, PLA2G2D, PLEK, PML, PNP, PRDX3, PRELID1, PREX1, PRKDC, PRKX, PRMT1, PRR7, PRXL2A, PTBP3, PTPN2, PTPN6, PTPRC, RASSF2, RBM47, RBPJ, RELB, RHOA, RIPK1, RIPK2, RORA, RORC, RPL22, RPS14, RPS19, RPS6, RRAS, SAMHD1, SART1, SASH3, SBDS, SBNO2, SELPLG, SFRP2, SFXN1, SH3RF1, SHB, SHH, SHLD2, SIPA1L3, SLAMF8, SLC15A4, SLC25A38, SLC39A7, SLC9B2, SMAD5, SMARCA4, SMARCB1, SMARCC1, SMARCD1, SMARCD2, SMARCD3, SNX10, SOCS1, SOD1, SOD2, SOX12, SOX4, SPI1, SPNS2, SRC, SRF, ST3GAL1, STAT1, STAT3, STAT5B, SWAP70, SYK, SYVN1, TCF3, TCIM, TCIRG1, TCTA, TESC, TF, TFE3, TFRC, TGFB1, TGFB2, TGFBR3, TLR2, TMEM176B, TMEM91, TNFAIP6, TNFRSF11B, TNFSF13B, TOP2A, TOP2B, TP53, TPD52, TREM2, TUSC2, TWSG1, TYRO3, TYROBP, UBD, VAV1, VEGFA, VNN1, VSIR, WASF2, WDR1, XRCC5, XRCC6, YTHDF2, ZBTB7A, ZC3H12A, ZMIZ1, ZMPSTE24, ZNF385A

Column: 41598_2025_93187_MOESM16_ESM.xlsx-Sheet1-Unnamed_1
Genes (694): ABCB10, ABI1, ABL1, ACE, ACIN1, ACP6, ACTB, ACTL6A, ACTL6B, ACTN1, ACVR1B, ADA, ADAM17, ADAM8, ADAR, ADD2, ADGRF5, AGER, AGPAT5, AIRE, ALAS1, ALAS2, AMBRA1, ANGPT1, ANKLE1, ANKRD54, ANLN, ANXA1, ANXA2, AP3B1, AP3D1, APCS, APLF, ARID1A, ARID1B, ARID2, ARID4A, ARIH2, ARMC6, ARNT, ARTN, ASXL1, ATAD5, ATF2, ATF4, ATG5, ATM, ATP5IF1, ATP6AP1, ATP7A, ATXN1L, AXL, AZI2, BABAM1, BAD, BAK1, BAP1, BATF, BAX, BCL2L11, BCR, BGLAP, BLK, BLNK, BMI1, BMP4, BPGM, BRAF, BRCA2, BRD1, BRD7, BRPF1, BRPF3, BTN2A2, C1QC, CACNA1C, CACNB4, CAMK4, CASP3, CASP8, CASP9, CBFA2T3, CBFB, CBLB, CCDC134, CCL3, CCNB2, CCR1, CCR4, CCR9, CD101, CD109, CD1D, CD2, CD248, CD274, CD28, CD34, CD3D, CD4, CD46, CD74, CD81, CDC42, CDC73, CDK13, CDK5RAP3, CDK6, CDKN2B, CEBPA, CEBPD, CEBPG, CHD2, CHD7, CIAO3, CIAPIN1, CIB1, CITED2, CLCF1, CLDN18, CLEC1B, CLEC4D, CLEC4E, CLEC4G, CLPTM1, CMTM7, CNN2, CNOT4, CR1, CREB1, CRIP2, CRKL, CSF1R, CSF2, CSF3, CTC1, CTLA4, CTNNB1, CTNNBIP1, CTNNBL1, CTR9, CTSK, CTSL, CUL4A, CYREN, DCAF1, DCLRE1C, DCSTAMP, DHRS7B, DHTKD1, DHX36, DLL4, DMTN, DNAJA3, DNASE2, DOCK2, DPF2, DROSHA, DUSP10, DYRK3, EEF2, EFNA2, EGR1, EGR3, EIF2AK1, EIF2AK2, EIF6, EOMES, EP300, EPAS1, EPHA2, EPOR, ERBB2, ERCC1, ERCC2, ESCO2, ESRRA, ETV2, ETV6, EVI2B, EXO1, EXOSC3, EXT1, EZH2, FADD, FAM20C, FANCA, FANCD2, FASN, FAXDC2, FBN1, FBXO7, FBXW7, FCGR2B, FGL2, FLCN, FLNA, FLT1, FLT3, FLT3LG, FLT4, FLVCR1, FNIP1, FOS, FOXC1, FOXL1, FOXO3, FOXP1, G6PD, GAB2, GABPA, GATA2, GATA3, GBA1, GFI1, GFI1B, GLO1, GLRX5, GON4L, GP9, GPC3, GPHRA, GPHRB, GPR137, GPR183, GPR68, GPS2, H4C11, H4C12, H4C14, H4C2, H4C3, H4C4, H4C5, H4C8, H4C9, HAND2, HAX1, HCLS1, HDAC4, HDAC5, HEATR9, HES1, HES5, HHEX, HIPK1, HIPK2, HLA-B, HLA-E, HLA-G, HMCES, HMGB1, HMGB2, HMGB3, HOXA3, HOXA5, HOXA7, HOXA9, HOXB3, HOXB7, HOXB8, HSCB, HSF1, HSPA1A, HSPA1B, HSPA9, HSPD1, HYAL2, ICOS, ID2, IDO1, IHH, IKZF1, IL10, IL11, IL17D, IL18R1, IL1A, IL1B, IL23A, IL27, IL27RA, IL2RA, IL2RG, IL31RA, IL34, IL40, IL4I1, IL5, IL6, IL6R, IL7R, ING5, INHA, INHBA, IRAK3, IREB2, IRF2BP2, IRF4, IRF8, ITFG2, ITGB1, ITM2A, ITPKB, JAG1, JAG2, JAGN1, JAK3, JAM3, JARID2, JMJD6, JUN, JUNB, KAT2A, KAT5, KAT6B, KAT7, KAT8, KCNQ1, KDELR1, KITLG, KLF1, KLF10, KLF13, KLF4, KLF6, KLHL25, KMT2A, KMT2E, KMT5B, KMT5C, L3MBTL1, LBR, LDB1, LEF1, LEO1, LEPR, LFNG, LGALS1, LGALS3, LGALS9, LIG1, LIG3, LILRB1, LILRB2, LMBR1L, LMO4, LOX, LOXL3, LRP5, LRRC8A, LTA, LTB, LTBR, LYAR, LYL1, LYN, MAD1L1, MAD2L2, MAEA, MAF, MALT1, MAP2K1, MAP2K2, MAPK1, MAPK11, MAPK14, MAPK3, MARCHF7, MB, MCM3AP, MDK, MEAF6, MECOM, MED1, MEF2C, MEIS1, MEIS2, MELK, MEOX1, METTL3, MFHAS1, MKNK2, MLH1, MMP14, MMP21, MMP9, MPIG6B, MPL, MR1, MSH2, MSH3, MSH6, MT1G, MTOR, MYB, MYC, MYH9, MYSM1, N4BP2L2, NBEAL2, NBN, NCAPG2, NCAPH2, NCKAP1L, NCOA6, NDFIP1, NEDD9, NF1, NFAM1, NFE2L2, NFIL3, NFKB2, NFKBID, NFKBIZ, NHEJ1, NKAP, NKX2-3, NKX3-2, NLRP3, NOTCH1, NOTCH4, NRARP, NSD2, NUDT21, OGT, ONECUT1, OSM, OSTM1, P4HTM, PABPC4, PAF1, PAFAH1B1, PARP1, PARP3, PATZ1, PAXIP1, PBRM1, PBXIP1, PCID2, PCK1, PDCD1, PDCD2, PDGFB, PDGFRA, PF4, PGLYRP1, PGLYRP2, PGM3, PHF10, PHF14, PIAS3, PICALM, PIK3R2, PIK3R3, PIK3R6, PINK1, PIR, PITHD1, PITX2, PKN1, PKNOX1, PLA2G10, PLEK, PML, PMS2, PNP, POLB, POLL, POLQ, PPARG, PPARGC1B, PPP2R3C, PPP3CB, PRDX2, PRELID1, PREX1, PRKCA, PRKCZ, PRKDC, PRMT1, PRR7, PRRC2C, PRXL2A, PSEN1, PTBP3, PTPN11, PTPN2, PTPN6, PTPRC, PTPRJ, PURB, PUS7, RAB7B, RABL3, RAF1, RAG1, RARA, RARG, RASGRP4, RBM15, RBPJ, RC3H1, RC3H2, RCOR1, RELB, REST, RET, RHOA, RIF1, RIPK1, RIPK2, RNF41, RNF8, RO60, ROGDI, RORA, RPL22, RPS14, RPS19, RPS6, RRAS, RRS1, RTKN2, RUNX1, RUNX3, SAMHD1, SART1, SART3, SBDS, SBNO2, SCIN, SETD1A, SFRP1, SFRP2, SFXN1, SGPL1, SH2B3, SH3PXD2A, SHLD1, SHLD2, SHLD3, SIGLEC15, SIN3A, SIPA1L3, SIX1, SIX4, SKIC8, SLAMF1, SLAMF8, SLC11A2, SLC15A4, SLC25A38, SLC25A40, SLC25A5, SLC39A7, SLC7A6OS, SLC9B2, SMAD3, SMAD5, SMAP1, SMARCA2, SMARCA4, SMARCB1, SMARCC1, SMARCC2, SMARCD1, SMARCD2, SMARCD3, SMARCE1, SMPD3, SNAI2, SNRK, SOCS5, SOD1, SOS1, SOS2, SOX12, SOX13, SOX4, SP3, SPINK5, SRC, SRF, SRP54, SSBP3, STAT1, STAT5B, STAT6, STK11, STK3, STK4, SUPT6H, SWAP70, SYVN1, TCF15, TCF21, TCF3, TCF7, TCIM, TCIRG1, TCTA, TEK, TENT2, TESC, TF, TFE3, TFRC, TGFB1, TGFB2, TGFBR1, TGFBR3, THOC1, THOC5, THRA, TIPARP, TIRAP, TLR2, TLR3, TLR4, TLR9, TMEM131L, TMEM14C, TMEM178A, TMEM64, TMEM91, TMEM98, TMOD3, TNFAIP3, TNFAIP6, TNFRSF11A, TNFRSF11B, TNFRSF9, TNFSF11, TNFSF13, TNFSF18, TNFSF4, TNFSF9, TOB2, TOP2A, TOP2B, TP53, TP53BP1, TPD52, TREM2, TRIB1, TRIM58, TRPM2, TSC1, TSPO2, TTC7A, TUSC2, TYRO3, UBA5, UBD, UNG, VEGFA, VNN1, VPS33A, VPS33B, VSIR, WASF2, WDR1, WDR38, WNT10B, WNT2B, WNT3A, WNT5A, XKR8, XRCC4, XRCC5, XRCC6, YJEFN3, YTHDF2, YY1, ZBTB1, ZBTB24, ZBTB46, ZBTB7A, ZBTB7B, ZC3H8, ZEB1, ZFAT, ZFP36, ZFP36L1, ZFPM1, ZMIZ1, ZMPSTE24, ZNF16, ZNF385A, ZNF675, ZNF683, ZNF784, ZNHIT1

Column: 41598_2025_93187_MOESM17_ESM.xlsx-Sheet1-Unnamed_1
Genes (301): ABI1, ABL1, ACIN1, ACOD1, ACTB, ACTL6A, ACTN1, ACVR2A, ADA, ADAM17, ADAR, ADGRG3, AGPAT5, ALAS1, ANGPT1, ANKLE1, ANLN, ANXA2, AP3B1, AP3D1, APCS, ARID1A, ARID1B, ARIH2, ARL11, ARTN, ASXL1, ATAD5, ATF2, ATF4, ATG5, ATP6AP1, ATP7A, AZI2, BAK1, BATF, BAX, BMI1, BRAF, BRCA2, BRD7, BRPF1, CASP8, CBFA2T3, CBFB, CCDC134, CCNB2, CCR7, CCR9, CD109, CD164, CD40LG, CDC42, CDC73, CDH17, CDKN2B, CHD7, CIAPIN1, CLCF1, CLEC5A, CMTM7, CNOT4, CREB1, CSF1, CSF3R, CTNNB1, CTSL, CUL4A, CYP26B1, CYREN, DCLRE1C, DHX36, DPF2, DROSHA, DUSP10, DYRK3, EIF2AK1, EIF6, EPO, ERCC2, ESCO2, EXO1, EXOSC3, EZH2, FADD, FANCA, FANCD2, FAXDC2, FCER1G, FLT3, FLVCR1, FOXN1, FZD7, G6PD, GBA1, GON4L, GPHRA, GPHRB, GPR171, HAX1, HDAC4, HDAC5, HES5, HIF1A, HMCES, HMGB2, HOXA7, HOXA9, HSF1, HSPD1, IFNA1, IFNB1, IL11, IL15RA, IL17D, IL27, IL27RA, IL36B, IL36R, IL40, IL4I1, IL7R, ING5, IRF2BP2, ITGB6, JAGN1, JARID2, JMJD6, KAT7, KDELR1, KDR, KITLG, KLF2, KMT2A, KRT75, L3MBTL1, LBR, LEO1, LGALS1, LGALS3, LGALS9, LIF, LIG1, LIG3, LMO4, LOX, LOXL3, LTBR, LYAR, MAD2L2, MAP2K2, MAPK1, MAPK3, MARCHF7, MDK, MECOM, MELK, METTL3, MFHAS1, MLF1, MLH1, MMP14, MMP9, MSH2, MSH6, MYB, MYO1E, NBN, NCAPG2, NCAPH2, NCOA6, NKAP, NKX3-2, NSD2, NUDT21, OSTM1, PABPC4, PARP1, PAXIP1, PBRM1, PCID2, PCK1, PDCD2, PGLYRP2, PGLYRP3, PGM3, PHF10, PHF14, PIAS3, PIK3R1, PIK3R6, PIP4K2A, PITX2, PKNOX1, PNP, POFUT3, POLQ, POU4F1, PPARG, PPARGC1B, PPP2R3C, PPP3CB, PRELID1, PRKDC, PRMT1, PRMT6, PRR7, PRRC2C, PSEN1, PTBP3, PURB, PUS7, RAB7B, RASGRP4, RBM15, RBM47, RBPJ, RCOR1, REST, RET, RHOA, RIF1, RIPK2, RLIG1, RNF168, RNF8, RO60, ROR2, RORA, RORC, RRS1, RTKN2, SART1, SART3, SCIN, SHLD1, SHLD3, SIPA1L3, SLAMF6, SLC15A4, SLC25A40, SLC39A7, SLC7A6OS, SMAP1, SMARCA4, SMARCB1, SMARCC1, SMARCD1, SOCS5, SOS1, SOX12, SOX4, SP3, SPTA1, SRC, STK3, STK4, SUPT6H, SWAP70, TBX21, TCF3, TEK, TFE3, TFRC, TGFB1, THOC1, THOC5, TLR2, TMEM14C, TMEM64, TMEM98, TNFRSF11A, TNFRSF11B, TNFSF4, TOP2A, TOP2B, TP53BP1, TPD52, TPO, TREM2, TRPM2, TTC7A, TUSC2, TYRO3, UBA5, UNG, VEGFA, VPS33A, WASF2, XRCC4, XRCC5, XRCC6, YJEFN3, YTHDF2, YY1, ZBTB24, ZBTB46, ZFAT, ZMIZ1, ZMPSTE24, ZNF160
